Gene lists read by software from the paper's tables and supplementary files (Rummagene). Names were converted to human gene symbols, whatever the organism studied; row order is not kept.

Genes (1720): CENPQ, PICK1, AGTR1, MDM2, FABP1, BRCA1, CSF1, TOP2A, PANK2, ADORA1, CHRNA9, CLIC5, C2CD4A, ENC1, INS, CARF, ING2, NPS, DHX16, EHD1, PIK3R1, SASH3, FBXW11, CHD4, CREB1, DHPS, FNDC3A, PTGS2, CEP250, MCFD2, CEP135, CHMP5, TICAM2, LDHA, SLC22A1, HDAC1, KCNN1, TIPIN, PINK1, EXOSC3, CHD8, AIPL1, MCF2L2, SMC3, EIF3A, HYAL2, ADIPOR2, HTRA2, CD9, CHRNA4, ZNF627, PSEN1, IFT52, PDGFB, GJC1, FOXC1, AQP1, DDIT3, ATP1B3, HDAC2, CASQ2, CSK, PINX1, SMPDL3B, NUP155, AVP, SACK1D, RBP4, KITLG, MYO5A, KIF18A, RPP40, TIPE3, KLHL15, DLAT, PPARA, HOXA9, SPRED1, PKD2, PARK7, NDUFA1, SLC6A1, GBF1, TNFSF8, PGM1, MAP2K6, VAMP2, PHKG1, AP1M1, COL5A2, OR4D5, KPNA2, CAMK4, AARS1, SLC38A10, PI4K2A, SOX9, GABARAPL2, CD207, FKBP10, SMAD6, UBE2K, SLC4A9, CLASP2, LMOD2, OVOL1, GTF3C3, CCND1, NOS3, PSME2, PRKAB2, PDGFA, RFC5, DLD, ELOC, COL4A5, SETX, PARVB, RLIM, HEXIM1, TXNIP, CDK1, MSX1, FPGS, CARD11, ALAS2, ANAPC1, GLI3, HOXD10, TUBGCP5, POLR2B, MMS19, PKN1, ZFPM1, TICRR, CAMK2D, BMP4, PIGS, NRARP, ITGAV, ROBO2, AP3B1, APBA2, IFNGR2, PIK3CD, RPL23A, GJB5, ZNF830, MAP3K2, APOC3, DHRS2, PDCL3, ACTN2, FGD1, ANXA1, B4GALT6, KLHL20, FHIT, HLCS, CNR1, WNT10B, JPH4, ING4, PRKAR1A, CD86, GDF5, GOT1, FGD2, PTTG2, TAF9B, PKDCC, PSMC3, NDUFB4, GABRA1, EPB41L3, PLA2G12B, HTR2A, ACHE, SLC17A5, ITGB4, SMAD1, PRKDC, SLC15A2, OXT, SPAG5, ATP5IF1, OR5AC2, OR13C3, UNC13B, CASP4, SOX8, CCL13, VLDLR, DAB2IP, ACAT2, SCP2, MARS2, IRF9, FZD8, ARPC1B, SLC26A6, TAF4B, ASL, KCNJ2, WEE2, AVPR1B, COL11A2, SLC10A6, RDH8, MEF2C, LGR5, RNF24, COL6A1, VTN, SYN3, IQSEC1, ARHGAP32, SEC24B, GNAQ, PI4KB, IRS2, GNGT2, PDE9A, STX2, TRPM4, P2RY1, CTDSP2, PLCB3, ENPEP, DDX47, SUN2, DTX1, ANGPT2, KRTAP10-2, EIF2AK4, PAWR, APOE, USP9Y, SLN, CACNG4, ZEB1, CDT1, AVPR1A, TGFA, SIRPA, AGER, XRCC2, SLC24A3, UBN1, MARK2, NCOA2, TRAPPC3, MEAF6, SYT5, UGT1A9, IFT74, FBXL15, IARS2, ATXN3L, CPEB4, PFN1, CREBBP, FLII, CLASRP, ZFYVE26, SRGAP2, MOAP1, RASGRF2, USP34, NHERF1, VAV1, POU1F1, COQ7, RXRA, ABCA12, MAP2K1, CYP8B1, IMPG2, MBD3L3, SPTBN2, BBS4, ARL2, FFAR4, LIMS1, PDZD7, PSMB5, PRLH, IFNGR1, SLC38A2, RPA4, RGPD4, IRX1, TRIM27, NTS, CLU, BCAM, DPEP1, SLC25A13, RAD17, KLC4, EXT1, PKIA, ADAMTSL4, GPR4, YEATS4, SGF29, DRD1, FABP5, CBARP, MCAT, CRIPTO, ACACA, VCL, FBLN1, PLB1, SP1, SLC32A1, OSBPL8, FBXL2, RFT1, PURA, NUSAP1, FAU, TSC1, H2BC12L, MYO7B, ALDH1A1, CEP164, H4C3, SLC22A16, MYOC, PKD1, ESR2, FGF16, FADS2, RASSF2, PSMA8, SMPDL3A, PDHA1, OR4C12, C4BPA, ORM1, TLN1, TERT, SLC13A1, SOCS6, PPP3R1, CD59, ARSB, TBXAS1, EID1, PNPT1, C1QB, HDAC4, SCAF11, DSG2, PFKFB4, ERAP2, SPTBN4, DDX51, CHD5, LRP4, EOMES, ENOSF1, RSPO4, ARHGAP5, CALM1, ZC3H12D, NCAPD3, HRG, IFNL1, XCR1, HLA-DQA1, CYP1B1, RGCC, COL18A1, MTA2, MLH1, OPN4, ASRGL1, IP6K2, ASCL1, SDC1, ITPKC, IFIT2, GRID2, MAPRE1, PIK3C2B, ERG28, FSHB, SCYL1, LRRC8C, SON, ATP2A2, ACTG1, FLOT2, CNOT2, C1QL4, KRT79, DNMT1, POMT2, DISC1, PTK7, PDIA4, SLC30A2, ADSS2, KIF9, NOTCH1, RPL18A, THRB, CAD, EXOSC9, P2RY11, RPS6KA5, GDF3, PRKX, RPL26L1, KEAP1, KIAA0753, METTL3, ADCY8, GCG, TRAF1, PPP2CB, ABTB1, H2AC18, DNAH2, ATP5MG, SERPINF1, RABGAP1, GCNT3, SEPHS2, CST5, PGAM1, ATP6V0A1, ABCF1, PSMC5, TNFRSF21, MNDA, TAB3, SHH, ATG4B, CXCL8, VDAC1, RPS4X, SPTSSA, AQP6, ABI3, PPM1F, FKBP1B, ZC3H12A, MYH6, ANG, ATP6V1G1, PRKN, UBE2A, CALM3, RPS12, BARHL1, RAB7A, PLCL1, PDPK1, SCN1A, TAOK3, LTA, NDUFS3, TGFB1, SERPING1, CD3G, PPP2R1A, DPP7, PAPOLG, FEZF2, SLC5A7, CHRNA7, CEP350, KYAT1, EIF2AK3, BCKDHA, ARHGAP31, ITGB6, HRAS, WNT9A, CSF2, SLCO1B1, CDKN1B, B9D1, MT1A, CCL17, MTO1, ATM, XIRP2, WDFY1, MYSM1, MAP2K2, RPS27A, TNR, MAPK7, MRTFB, HELT, IPMK, PTGER3, ARHGEF10, RAB3A, SCN2A, HPS4, ATXN10, VDAC2, JUND, YWHAB, PHETA2, OSR1, RPL14, RAPGEF4, TRPV2, SIAH3, PLCB2, UPP2, PRKCZ, TGIF2, DACT1, MB, CLIC2, MCM3, RARA, BST2, COQ3, TMBIM6, HOXB2, ITGB1, PLA2G4A, KIF11, DRD4, DNAI1, SLC8A3, CSRP3, CUL2, ENO4, SEC23A, POLR2J3, MAN2A1, PML, TMED3, SNCA, WNT3, PIEZO2, BTBD17, CATSPERD, NPR2, CCKAR, CCDC85C, ACTR2, SIRT1, CD300A, SETDB1, PTK2B, CYP26B1, TGFB2, NDRG1, USP5, CENPE, DVL3, PCLAF, MYO1B, AGK, IFNA6, DTNBP1, IL36A, MAPK3, PLK5, LTBP1, ESYT1, FGF17, RGS3, SMARCA4, GEMIN8, CELF3, MYL9, FGFR3, CCL11, MYH1, PSMC1, SEC62, PRICKLE1, TTLL9, COPZ2, JAG1, GOLGA2, THY1, CASP8, OR5T2, TIRAP, CELF1, BCL11A, DCDC2, GNG2, NUP43, FOXP2, MOGAT3, ADA, ODF2, ATP8B1, DAB2, HNRNPR, WNK1, PIM1, SHOX2, CIB1, C1QBP, DCLRE1A, GNRH1, TMEM176B, OCLN, PSMA2, CAMK2G, LCE1A, SRF, TBXT, AKAP6, TEAD1, ILK, RNASE6, PLA2G2D, RPS2, RILPL2, INPP5E, CATSPER3, IGF2BP1, SLC35F6, BECN1, TGFB3, HDAC3, DIO1, CSF1R, AXIN2, CUL4B, MAGEA2B, MIDN, OSGEP, SLC34A3, APOBEC3F, SUPT4H1, WNT7B, EIF4A2, ADAM8, ATP5PD, PICALM, PMP22, PCSK1, SPINK14, CXCL11, COA3, BAX, FKBP4, OR4L1, TPK1, CAPN2, YWHAE, DVL2, ANK2, PRKCG, B3GNT2, TWF2, MYEF2, PRKD1, H3C7, KDELR3, OTX1, SLAMF6, HLA-F, RAF1, INPP5J, CARTPT, TRIP6, THBS1, CRADD, CYP7B1, ATP5PF, CXCR4, YWHAH, RPRM, ADCYAP1, BAAT, DPYSL3, CNOT11, HFE, ERCC4, HUWE1, MCU, CDK5R1, BCL10, CTNNA2, FNBP1, GJB2, SEC31B, SAP18, CST1, EPOR, GREM1, STEAP3, MYPN, FOXP3, GALNT9, CDK2, FOXO3, STK38, GHSR, HUS1, LCAT, FGF9, SART3, GATA3, TRIM21, STK3, PTPN5, IVD, MAPK11, UBXN2A, PTGDR2, NOX5, AGAP6, PIWIL2, NRXN1, KCNJ13, TRIM13, PSMC2, FAM131B, PPP2R5C, DNAAF4, DRD5, BEST4, WIPF3, DENND1A, CYB5R4, ACY1, GP1BA, RAPGEF1, UBE2E1, ARHGEF33, AK3, AKT1, ACER2, SLC13A2, NEUROG2, STXBP6, GRHL2, PI3, PADI4, HPX, RASGRP1, RYK, TTC21B, AMACR, NUP153, H3C1, SERPIND1, RNASEL, SPAST, CNKSR1, USP8, GJA1, KIF2A, UBB, DUSP22, SLC2A5, USP44, FSTL3, KCNE3, M6PR, KYAT3, RPS6KA3, SETMAR, UPF1, NTSR2, MRPL35, AGT, RUNDC3A, SCX, TRPA1, PGLYRP1, AURKB, MVK, SCN4B, ADCY4, VEGFB, NMUR2, AP5S1, MTPN, PLOD3, MRPL1, TMF1, WDR59, MC1R, UCN, RAB30, ARF3, S1PR1, ST3GAL6, CCL18, KIF14, NR1H2, DHX37, TP73, SGSM2, MCM3AP, DYNC1I1, NEDD4, PTAFR, SLC17A7, DUSP4, NFIB, BTG2, WNT1, RBP2, PATL2, PPP3CA, MTOR, ASH2L, LPAR1, LIMS2, HNRNPA3, FOXF1, SLC37A4, PPP1R8, RHOA, HEXA, CDNF, DSP, SH3BGRL3, POLR3F, POU4F1, PLA2G4C, FZD2, OVOL2, ASPH, LGR4, GLS, PSMD4, CUL5, LRRC4B, AXL, FAM181A, ACTC1, RAB26, STAT6, CXCL10, GIPC1, VASP, LAMA5, NR4A3, NPRL3, PEX5, POLR3A, AURKC, RPS3, BACE2, SLC22A24, ATRX, TMEM100, ADAMTS1, PIK3CG, DACH1, PNLIP, HSD17B10, DCUN1D2, UBA6, BAD, DDX20, HSPG2, BIN3, TNFRSF1B, NF1, MMP14, MEGF8, SOCS5, HSPA8, CACNA2D3, EDNRB, USP19, GLRA1, UGCG, DDAH1, APBB2, SRGAP2C, SFN, CD244, IFT43, ACOT13, PPARD, HLA-E, MYLK, CLIP2, SLC31A1, NOL4, CYP51A1, ATP6V0E1, TRPV3, BAZ2B, DCLRE1C, MACROH2A2, RPS6KA2, H4C2, HLA-DQB1, SPNS2, HTT, S100A1, KDM6A, PTCH1, USP17L1, MAX, IFI30, EXOC1, BCL2, PNP, PRKCH, IL12RB2, PLA2G4E, AKT2, PRDM12, SULT1B1, SRC, CDC6, TRIL, RUVBL1, ASB1, SUCLA2, WNT16, NAPB, S100A8, YAP1, NCK1, PLA2G6, CCL21, UQCRC2, SP5, TNFAIP2, RPS10, FYN, GRIA1, ATP6V1H, HLA-C, EPB41, ABL1, HINT1, FAM170B, APOB, TMEM37, TESPA1, B2M, APEX1, ADRB2, SLC4A5, BABAM1, RPL39L, IFNA16, LRP6, P2RX3, CDO1, IRF6, IRAK4, NEDD4L, NGFR, RB1, CLEC5A, CNBP, CHUK, SLC35B3, GPAM, TRIM31, H2AB2, BUB1, NAPA, TIMM9, MICAL1, PADI2, WNK2, PTK2, CHRNB2, NTRK1, LIG1, WNT9B, TRIB3, CCNL1, PLAUR, AGRN, WDR7, DSEL, TK2, TNIK, PTPRZ1, SOX11, PTPN22, MRPS18C, CXCR1, PRKACB, MTRR, ARHGEF15, PSMD13, SMPD2, MAP2K5, DNM2, LPAR4, GRB2, TFAP2A, KASH5, ABCD1, PTGER4, MCM2, H3C15, H2AC6, CCNA1, SLC30A7, ZNF385A, POLR1B, F7, LHX1, CNOT3, VEGFA, MAP3K11, ELK1, MMP19, DECR1, CER1, CENPI, NKX2-3, IRF3, CRHR2, CABYR, WNT5A, BRK1, F2RL3, HNRNPU, TCTN3, LBP, PSMF1, SYT9, GJA5, ACP1, SKIL, SYNJ2BP, STAT1, L1CAM, LSAMP, FGF12, ARRB1, ITGB1BP1, ATP5F1D, SELE, HSP90B1, SLC9A1, AAMDC, TFRC, ADAM23, NLRP10, KCNC2, MKNK2, ARL6, FSHR, HSPH1, TBL1X, NDUFA10, NLRP2, KRIT1, BAIAP2L2, CCL23, TP53, AKAP4, ANKRD54, PCDH20, RXFP2, RETSAT, EDIL3, MGAT3, P2RX7, VPS26C, IL18R1, CD27, ECI2, PKD2L2, EHD4, IL17RC, ATP1B2, ARFGAP1, KPNB1, SOX4, ALKBH5, IL4, LONP2, KIF5A, KIR3DL2, AIDA, TEX101, NPM1, CDS1, SPRY2, UBE2N, RALY, FGF8, LGALS1, RABEP1, PIK3C3, HIPK2, NUDT4, SLC30A8, PDGFRA, HES1, ATP11A, C1QTNF3, SGCB, KCNE5, MT3, TXK, PLAG1, CD40, CPLX3, ADRA2A, MAP4K3, EPAS1, MUC4, ABCB7, NUP62CL, MYL11, SASH1, IL1RN, ACTN1, GRAP2, P2RX1, IQGAP1, BTK, SNAI2, IRAK1, SLCO1C1, DNMT3A, OSMR, PTEN, CYP4F3, SRSF1, POLE4, IFITM3, OR8K1, LMNA, TEX11, TFAP2C, DGKB, PPP1CC, PLAT, KCNS1, VNN1, SLC6A9, GADD45A, CD24, MNAT1, AFDN, RTN4RL1, NDUFAF1, BCL2L11, GATA2, PLK3, SLC35D1, TAF6, WRN, TULP3, RAG1, PHF8, GPSM2, CCND2, ADM2, SPINT3, TSC2, TCTN2, ADAM15, AKAP5, MSX2, CDC27, ADGRA2, CLDN18, PLCZ1, AIMP1, WDR81, CRH, DERL3, LCK, APH1A, H2AX, GPER1, CPB2, BUB1B, NLRC4, TPM1, NTN4, KHSRP, CPNE1, TRMT11, MGAT1, NOBOX, SNRPD2, LRRK1, PHF5A, NDE1, PLEKHA1, GNG7, NQO1, RYR1, GC, SNTA1, NUP50, ATP6V0C, BMPR1A, YBX1, MAPKAPK2, CXCL5, TRAF2, SIRT5, AK4, DMRT1, RAD23B, PPP1R12A, GCSH, KRTAP12-2, SLC12A9, RAB11FIP4, PCYT1B, CD48, BAK1, TIMM10B, NT5M, GTF2B, USP16, ACVRL1, DFFB, HOMER1, LTF, LAMTOR5, SLC27A5, RC3H1, DNAJC5, ZPR1, ECE1, NF2, CETN1, ATP1B1, BBS1, THOP1, CRABP1, FGF10, SDF4, MUC1, NCKAP1L, DRD3, RBBP4, LATS1, ENPP7, RNF213, HEYL, FTCD, TPM4, MAZ, H2AC7, SNAP47, CEBPE, TLR7, AK9, MAPK1, BBOX1, PDE3A, ARPP19, CHST2, USP42, NUMB, HNRNPK, XRCC6, SLC43A1, GSK3A, PPM1L, GOLPH3, SERPINE1, PNPO, SRI, CORO1B, PRDM9, CHD3, CHD2, AMPD3, BRD1, UCMA, GP1BB, ATP5F1C, TBCD, RELB, ZBTB20, IGFBP5, SNX10, FLRT2, NDUFS1, CCN2, PAICS, TFG, CALML6, RAD21, ANKH, EGR1, PKD2L1, TIAM1, TAF10, SPECC1L, RUNX2, CX3CR1, KIF25, ATAD1, RUVBL2, ATP6V1B1, PDE2A, PRMT5, ALDH7A1, KLF10, SYT14, DHDH, C8B, KIF2B, KCNJ6, SHARPIN, FGD5, CTSB, CCL5, DNAAF6, CLCF1, PAX6, ISL1, SLC2A2, TBX5, PIK3CA, SLPI, RAB34, RELA, SCNN1B, TFAP2B, CDC42BPG, PRIM2, MYH10, WFIKKN1, DTD1, RFK, HBA2, DNAAF2, BCL2L14, RCOR1, HAPLN3, TLE1, FPR1, COX20, WASL, PFKFB3, HECTD4, HAS2, ITGA1, CENPO, PSMB9, DLC1, OR13C9, KLK4, SOHLH1, SCAMP5, PROX1, MKKS, GSTM1, IFIT5, TSHR, MAEL, NECTIN1, SLC3A2, PFKL, AP2S1, GAD2, RIN1, NEIL1, NUDT16, PLEKHA7, SCP2D1, GABRB1, ARID4B, F3, SCRT2, ST3GAL4, PNPLA6, NRCAM, PIK3R5, SLC52A1, MCOLN1, TRDN, TGFBR2, C1QTNF2, SSTR1, EDEM2, KMT2A, MAD2L1BP, IFNA5, KAT2A, GSK3B, H3-3A, PSMD6, NR0B2, CASQ1, TMOD3, PSMD8, VPS37B, PSMD7, XRCC5, KIF19, CAPG, LRIG1, COL1A1, UCK2, CHMP4A, PFKFB1, EPHA7, ETF1, CCT5, MRPL2, ANO6, ATG10, PTN, STX6, SAMD4B, MRPL50, RPL18, GNAI2, CARM1, ACVR1, FN1, TMEM203, TRIP13, DUSP3, AMBP, JKAMP, IFRD1, TJP1, CUBN, KCNJ1, ONECUT2, ACSL1, BARD1, SLK, STC1, B4GALT1, PSPN, RB1CC1, ATP7A, STK11, SFRP2, ZDHHC3, POLR2A, PEX14, MAPK13, ATP6V1G3, MMP24, MUSTN1, NUP85, RFX3, SCCPDH, SYNGAP1, PTPRO, THPO, RNF4, PCSK6, SFRP1, GABRA5, WDR45, IFNA13, RGS14, ERBB2, IFNA21, CSNK1A1, TBC1D5, ANKFY1, IFNA4, CYP27A1, RORB, ENTPD4, CSNK1D, DNAJC27, AJUBA, HTRA1, EPO, AKAP1, EIF2AK2, ADCY7, CRB3, GTPBP10, LRP8, VTCN1, CBLN3, FKBP6, JAM3, PIK3R2, TCP10L, H4C8, RPL12, CCNA2, GRM2, KALRN, ELF4, NRG1, PAQR8, CYP27C1, PENK, GMCL1, PARP10, SYCP1, FER, HOXB1, KRTAP20-2, VASN, RBMY1B, CTNNB1, ANKRD6, NR2F6, PDX1, CUX2, RPL39, CIAO1, FMR1, TCF7, MRPS23, PITX1, SORBS3, CENPT, SLC4A3, SPATA19, STOX1, CXCL14, CNTN6, TMCC1, ACSS2, GLS2, CPAP, PYCARD, POLN, GNG12, POLR2E, TBX2, GAB2, NOD2, ADCY2, KDM6B, POM121C, ALCAM, EPHX2, CHSY3, PLK2, IL10, SPOCK3, MGST2, PIDD1, H2BC11, TSPYL5, GPD1L, ATAT1, ACVR1C, MAST2, SLC12A3, SDC4, TNFAIP3, CDC73, BPGM, PLXNB3, TDG, BACH1, ST6GAL1, TNFRSF10A, CHST3, GPR151, FDXACB1, RHOT1, PRMT2, CD40LG, ALX1, RBL2, IL12A, CCT2, RPS6KB1, CAPN3, PIK3CB, MAP3K7, CCR6, NR1D1, MAP1A, NR1H4, SHC3, GRIN1, MTX2, PITX2, TRAPPC8, OSR2, RPL9, ARRB2, STRADA, ATOH8, PNPLA8, GSN, CITED2, CR1, ALDOB, AFP, MMP2, POFUT2, SLC25A6, ADM, SYT1, SLC25A25, BBIP1, MAP2K4, CAMK2B, RAD9B, HCN1, PLCB4, CHERP, FOXE3, KCTD13, SELP, LIG4, KCNA10, IKBKB, AMIGO1, EGF, ARHGEF6, PRKAR1B, ID3, IL1A, DYNC2LI1, TLL1, CORO1A, ARF6, ARG1, F13B, H4C12, SERPINF2, TRPV1, EFNA1, CD247, XIAP, PMVK, RPLP1, SRGN, NEUROD4, SIX4, MYH11, MYO1D, OR2C3, DIPK2A, DHRS9, KLHL25, ATP2B4, CTR9, UNC119, RAN, EN1, DNAJC5B, MCRS1, ACD, CATSPER4, CDC42, SLC12A4, TUT4, PTPN1, GTF2F1, ANO8, NR2F2, EIF5A2, SLC27A6, FASLG, FSTL5, GNAI1, CRKL, NCK2, MACROH2A1, SYT6, LRRK2, RILP, H4C6, PPP1R13B, STUB1, AQP9, CRK, GRIK4, RPL34, IL15, CCR7, IFNG, NME1, LPCAT2, ITGB2, TERF2, IGF1, COXFA4, WNT3A, RPS28, DEDD, HK3, ANK1, NLRP1, DLX3, APOA5, UHMK1, KCNJ10, P4HA2, FGFR2, ACAT1, NELL2, NOD1, ITIH5, KCNS3, NEK2, LIPE, CYP26A1, OLFM2, BMP8A, KIT, TOP2B, CCAR2, PIGU
Column: pone.0200003.s006.txt--Unnamed_76

Genes (1671): TNFAIP3, ANO2, KIF2A, GABRA5, IRF7, ANK2, RASGRP1, IWS1, SNAI2, TYRP1, BDKRB2, NPSR1, HOPX, AP1M1, CSNK1A1, RPS11, ACAT1, HIF1A, ODC1, PTAFR, ADM, NPM1, CD53, RYR2, POU3F2, SPG7, SEMA5B, TDG, NAPA, OBSL1, VPS13A, DLG4, SIX1, TBX3, SLC35A1, EGLN1, CCNB1IP1, GPD1L, CALM1, INSR, IRAK3, P2RX2, MYH11, ASPH, RAB31, SLC38A3, CMTM3, HSF1, OSBP, F11R, MYOCD, ACLY, MAML1, CLDN11, PIK3R4, PLCH1, KIT, NOX5, HES1, TGM2, MED27, ST3GAL2, TOP1, DYNLL1, TMEM208, RPL35A, TRIM38, PSMD6, CHN1, IRF9, FAP, SOX8, SRP14, CLTC, SATL1, PKD1L1, APOB, CACNB2, SNRPE, ACIN1, BCR, BMX, MEX3C, POU5F1, VTA1, UQCRHL, AMH, NCAPD3, NPHP4, MYO1B, ESCO1, RPL5, CBX1, ATF5, ACTN3, AHCYL1, KIFC1, ALG5, FCER1G, GNG2, UBE2J2, NRP1, PRELP, OR5J2, HFE, NME8, GLS, ABCC2, CCL23, MAPK8IP2, THPO, ALDH5A1, CTNS, LAT, SKP1, CANX, LAMTOR4, IGHMBP2, TNNI2, CRLS1, SHC1, RRM1, ATP11B, DMRT3, CDC50A, GABBR2, JAGN1, HMGB1, CAMK4, ATP7A, NCF4, ITPKA, FOXO4, INHA, CSPG5, UBB, MAPK8IP1, INPP5F, SLITRK5, NR1H4, PSMD7, PVR, TBX2, EMX1, ITGAV, CTPS1, E2F4, KIF2C, SCGB1A1, HSF2, DPP10, TNP1, GPER1, MTBP, ALPP, GAL3ST4, PTBP3, TEAD4, PSMD14, CRY1, SLC23A1, PROM1, SLC4A1, HSPH1, KRT20, GPHN, NF2, CASP2, RAPGEF6, SCN1B, PI4KA, CREB3, LHX2, PFKFB2, PPAT, CNTN2, FXYD3, NLGN1, IFT172, ALDH4A1, CORO1A, TFAP2A, PLA2G5, CHST8, GTF2A1, PTPN2, DAPK1, H2AC20, CD14, GOSR2, NOX1, PPM1A, STRADB, PSMB6, TRPM4, PPP3CB, LSM1, BLOC1S4, PDCD2, PAX2, TUBA4A, KCNE2, INPP5E, KCNJ2, HAAO, GBP6, HSPA1L, RAB8B, TREML2, TAS2R40, IRX5, NCK2, H2AC4, CDC42BPB, RAB1A, NSUN2, PDGFRB, CXCL8, ZEB2, GHRH, C1QBP, XDH, WNT11, ITGA8, UBR5, VEGFB, KIF20B, HLA-DRB4, DISC1, TRPV3, RAB11FIP4, COL16A1, PIP5K1C, PRKCI, ARC, ORAI1, ADNP2, MAGT1, TSC1, ACADM, PKN2, ARAP1, RAC1, ALDH3A1, ZNRF1, GCG, C5, MTHFD1L, CHAT, RAB7A, AQP3, CCL24, BCL10, MARK2, PTGS1, PIK3CA, INSL3, MUC12, CCT7, IKBKB, GAS2L2, TGFB1, SHANK3, WDR43, DACT3, ACOT1, SIRT1, IFNAR2, ABL1, PXN, TAF1, DDX39B, POLR2F, MED1, TGFB1I1, KGD4, RRM2, GNG10, OASL, SFN, VRK1, LETM2, MAPK10, S1PR2, EDC3, CAPZB, ANAPC11, LGALS1, GPR143, DACT1, GLB1L3, PROS1, ROBO1, SYT12, CATSPER3, NINL, SLC35B2, CEP57, MMP25, EIF4A1, VPS35L, KRTAP19-3, SLC22A11, VPS11, AKR1C3, GP5, LGMN, SLC12A7, BSPH1, AZU1, CTNNB1, FOXA1, MALRD1, AHCTF1, WWC1, KBTBD6, TFDP1, MAP2K1, SLC6A14, RBCK1, SENP2, TPO, P4HA2, CDHR1, FGD2, EPHB4, JAKMIP3, ZDHHC9, HOXD1, HDAC1, RAB10, TOP3B, MECP2, CRLF1, GZF1, ACER3, PDGFA, PTK7, NTRK2, RDH10, ZP4, VDR, APOE, KRT37, ERCC2, ATM, CCNE1, GRHPR, AKR1C2, CPAP, PHB1, HLA-DRA, FOLR2, ZNF207, FAAH2, PICK1, RPS19, EDA2R, HERC2, GCNT2, MYB, MMP15, FIS1, KLHL42, GRIK5, MBTPS2, SMAD4, HBB, WFIKKN1, BMP6, FLRT1, EPS8, GNAQ, RPS7, CTNNA3, RYK, RELT, CNOT8, ERG28, ATP5MC3, ADAM17, TRIM8, PWP2, MSTN, APOL6, ADCY6, PPARD, STAT5B, MTM1, DLL4, SYK, COX5B, OR56A4, RPS10, TNFSF9, TRAF6, BUB3, CDY1, KCNMB3, CSNK1D, KDR, CD6, FAM184A, PIGX, AKAP6, ATP6V1F, PLCB2, BMP4, METRN, BCL2, RGS1, UCN, SLIT2, TRIB3, TRMT61B, UQCRC1, PDE6B, FBXO8, NLRC3, MAP2K7, VWA1, EFEMP2, GJA1, IQGAP1, VAMP5, CHEK1, PHOSPHO1, MGST2, PPARGC1A, COMMD1, STUB1, PML, BRCA1, GADD45GIP1, TDRD1, NUP62, PON3, PTPN6, IL11, ART4, MOB4, STK26, CLCN3, DYDC2, DUSP19, MCHR1, H4C14, PAK3, ATP1A4, PLA2G4A, TGFB3, BBS5, VSIG1, NRG1, ATP6V0E2, CXXC1, CLCA1, CYCS, CDC42EP1, DYNC2I2, PIF1, BMAL1, NPPC, PTGER3, SMARCA5, RHOA, CLN5, PTCH1, SMPDL3B, UQCRFS1, IL18RAP, ATP6V1A, CDKN1A, HYOU1, SCN11A, PIK3CG, TNFRSF25, PRKCZ, CDHR3, SOX9, MAP2K5, XRN1, NBAS, STK11, TRDN, BIRC2, COL8A2, HLA-G, SLC22A5, CALCRL, AGTR2, MAS1, GPAM, PLAGL1, BAIAP2L2, RPH3A, CD44, GSTM4, RCAN3, DRD1, TFDP2, ATP2B3, ARG1, HMOX1, KIF2B, RACGAP1, CCL4L2, C1R, RPS3, ARHGAP35, WFS1, ABAT, MGAT5, MIP, P3H1, PTGER4, TATDN2, ABCA4, EXOSC3, POLG, IFT80, CDC27, RCHY1, YWHAZ, PRKN, ZBTB16, MMAB, SERPINB3, CARTPT, TNK1, FCN3, ADSS2, PRDX5, CDC50B, CEACAM1, GLRA2, POLD4, IFT54, MAFF, BAIAP2L1, SLC16A8, SESN1, IFNL1, MAP2K2, FYB1, POLR2E, CSF2, HSPA6, DERL1, GAK, WNK4, ENPP3, CD34, IKBKG, RUNX1, MTMR2, OR8H1, CD1B, GLRA3, PFKFB4, TMPRSS6, SLC4A11, CDC25C, INTS7, MNS1, LDB1, RFX4, BAX, CHMP1A, TNFRSF14, VPS37C, PSMC2, H2AZ1, HOXB5, POFUT1, ZFAND2B, UXT, SHOX2, CLN3, RGS12, SLC30A3, PIN1, HSPD1, MAPK3, PRKAR2A, EOMES, SACM1L, CDX2, CYP21A2, NKX2-5, PIK3R1, USP7, CDK13, VANGL2, MID1, DUSP5, VIP, HOXA11, ITSN2, AREG, WNT5A, KAT6B, UBE2L3, BCL6, IGF1, WWTR1, HGF, MED12, ST8SIA6, TOR1A, ITIH1, SIK1, MC1R, STK3, SERPINF1, CYBA, SGK1, ERN1, HPX, MYLK, ITGB5, ITGA11, SDHD, ARSA, PIK3CD, SEL1L, NDUFA6, GUSB, NMNAT3, CXCR4, MMP19, PRND, AFMID, PRXL2A, BLM, ADPRS, RAD51C, CTSZ, EBF1, FMR1, CDC7, CALM2, RGCC, TUBB1, LRIF1, TPD52, KCNH6, LILRB4, HRH2, DHRS3, FLT3LG, MNAT1, SLC6A4, PRKACA, CBX5, IPO5, CPT1A, LIMS1, CCL19, PADI4, GTF2H2, CCL3, SLC5A4, RTTN, HAND1, FGF4, L3HYPDH, MYO7A, BST2, CACNG5, BAD, MRPS34, GSN, RAB8A, SELL, HLA-E, ADAR, ACAD8, HSP90AB1, NOS3, XRCC3, CUL1, PRKAG2, POLDIP3, FOXO3, FCGR1A, SLC25A3, PDE4D, USP30, CBLC, ATP13A5, CAV2, LEO1, MRPL43, GNPAT, RELA, IFIT1, POMC, CDC25B, PSMD3, FUT9, APOA1, SPAST, DENND1B, GSDMD, ADRA2C, ARL1, SDHAF3, SOX7, KCNS3, WDR19, SSH1, PSMD8, KCNQ1, ADAP1, MBD2, TLL2, RPS6, ST6GALNAC4, GNA14, SART3, PACSIN1, KLHL22, RAPGEF1, TRMT10A, NKX3-2, SYNGAP1, RPS27A, MTNR1A, VPS18, BCO2, ARSL, KLHL40, NLRP3, KNG1, NCOR2, DUSP7, CACNB1, RASL11B, WDR35, PSMD5, SLC13A1, PSMD2, YY1, CDKN2A, FGF23, DPPA3, FTO, USP45, MEMO1, KRT84, OR52R1, GAL, UBE3A, UQCC3, ANK3, H4C11, NEK6, TSPAN32, FOXJ1, PGF, UBC, NEDD4, ID1, PODNL1, LEP, ADORA1, PCSK7, ANKFY1, UQCRH, MDFI, DYNC2H1, TLR2, WASL, CRHBP, OR2A2, RPL26, LHX6, PRDX3, IRS1, TMLHE, CPEB3, CBX4, RRS1, SLC17A1, ANXA1, APBA1, TCAF1, KCNG2, MBIP, MBNL2, CD79B, SNCA, PDGFRL, DMTN, GRB7, ADCY3, COL5A2, PDE1B, WIPF3, CSGALNACT2, CHRNA7, TACC1, CDCA3, WNT10A, GJA3, SYT4, PAX6, NR3C1, BECN2, TPH2, GTF2H4, PLEK, EDN1, NTHL1, NDUFV1, HLA-F, ATP5F1B, PLA2G12B, DEFA1B, EYA2, SEMA3E, DAG1, MAP10, NUP155, LYN, MRPL51, FOXF1, USP14, TINAGL1, IZUMO1, ISG20, TAF9B, IZUMO1R, GRB10, SLC37A4, EHHADH, TRPV2, SCG2, L3MBTL1, MAP3K2, NUP58, GRM3, ARF6, GOT2, THRA, BATF3, EDN3, TMEM176A, KLRD1, IDNK, DCTN1, PRDM14, GPR55, PLA2G4D, OAS1, CYP4F2, SLC9A1, NPY2R, P2RX7, MICB, POU4F2, PCSK2, ZNF585A, UBE2G2, MPHOSPH9, DPEP1, PCSK4, ELP4, PAK2, CDK1, LIN7A, MEIOB, EZR, CALCA, FTL, FUNDC2, HEPH, OFD1, COL6A1, ROBO4, ATMIN, VCP, SLC38A2, PPP2R1A, NPR3, SLC19A2, UBE2B, GPR65, JADE2, ARF1, ARHGEF37, TXLNG, ADAMTS1, GPC3, ATP6V1B1, MIB2, IGLL5, MEF2C, COL13A1, VIL1, MCM10, GLI1, U2AF1, H3C4, IFNG, ZFYVE9, NUP133, SLC12A6, HSD17B4, CALHM1, UBA52, MIB1, METTL21C, WBP11, CCT8, SLC43A2, SSRP1, PCDHGC5, SKIL, SNX5, GTF2F1, TNMD, GRM2, BYSL, BCAR1, MFF, S100A13, RCN1, GRK6, CNIH3, EREG, BCL11B, PKD1, NOX4, FABP1, SCARA3, H3-3A, AGO1, PNP, TRAF3, KNL1, AIM2, SORL1, BST1, TJP2, DCUN1D3, B2M, TGFB2, CXCR3, SEMA3B, ADAM18, COL2A1, PDHA1, DYNLRB2, FRS2, MYL2, AKAP13, UST, S1PR3, FOXN1, SETD2, ATP6V0A4, PITX1, DMAP1, RECQL4, CLN8, EIF3B, BLOC1S5, UHRF1, IL24, LRRC19, SPHK1, HOXB4, SLC9A9, SEMA4G, CHMP1B, SLC18A2, SRY, WNT3A, SMC3, FASN, EIF4B, APOBEC1, DRD2, KRTAP5-8, ARHGEF1, CELA1, KRAS, DPYSL3, CCL13, NUP88, UBE4B, NCOA4, GCM2, HMBOX1, TNFSF4, H2BC12, DNER, ZNF280B, RAD51D, ATRAID, DSC1, OR2T11, UBE2C, COX8A, FGFR2, SLC2A1, CD109, PPP2R5A, NUP188, BRAF, IL6, ACAD10, WNT3, B9D1, ABITRAM, PGLYRP2, FADS1, SOX6, CCR1, JAK3, TNFRSF11A, PATZ1, EGF, HHEX, FYN, PDE8B, CACNA1E, GGA3, ALLC, IL33, PEX19, RTN4RL1, KPNA5, ZNF703, MAPKAPK2, SPHK2, ATG4D, FOLR1, PDGFB, VEGFC, RERE, MED9, EFNB3, CRAT, RASA4, CDKL2, CCNB1, STOM, B9D2, TIMP1, SUFU, NDUFB9, RAN, ACE, CYP4F12, SDF4, ROMO1, ACOT7, GH1, IRS2, TERF2, MRPL40, MRTFA, ITGA3, CARD14, COCH, NCALD, CD2, FBXO40, FKRP, UFL1, TCF7L2, ALPL, IGF2, TPX2, PPY, GORASP1, CRHR2, LRP4, DDAH2, PTGIR, PSMD1, APCDD1, PDCD4, SRF, PRNP, STAT3, TFEB, AGMAT, CALD1, ATP6V1H, CELSR1, CHD6, LFNG, WDR5, FEN1, HSPE1, MC4R, POLR2D, ITGAM, TAF9, CHKA, TIAM2, ADRA2B, MSN, ENPP4, WDR77, SP100, CRYL1, CYP2C18, IFNA1, RPH3AL, GSK3B, CYTL1, NCS1, HADHA, MYO15A, PTPRS, ADGRL4, ZACN, TARBP2, GABRR2, KMT5C, IL11RA, ATP10B, LPAR1, NME1, INPP5K, SFPQ, OSBPL8, F2RL2, ERCC3, NKX2-1, UTS2R, ATP6V1E2, MT2A, ALX4, SCYL1, SUN5, BMPR1A, WFDC5, RPL17, SRC, ALDH3A2, TICAM1, TIMM21, RPL19, MYH9, MAG, ALOX15B, SORBS3, JADE3, RPS6KB2, CCNE2, PFKP, SMAD3, EGR2, PBX1, GRIA1, B4GALT5, FZD6, LZTFL1, RAD51, PCID2, ITGB4, PRKCQ, PC, QKI, GRIN2D, CCK, H4C5, ADCY1, CEPT1, PIWIL4, ELF3, RAB29, AP5M1, IL1B, MEGF8, PLK1, ZNF366, PLCB3, CLCF1, ASCL1, SKI, CNTN1, OGDH, MRPL13, TRIM27, KDM3A, INSIG1, CYP17A1, OPRK1, RNF212, CDH15, CCL21, CCS, ENG, CHAC1, NOG, DRAM1, NLRP10, C3, ODAD2, ATP6V0C, AGT, PABPC1L, VTCN1, POLR2I, GNA12, AWAT2, CWH43, HRH1, MC3R, XRCC6, LSM4, SPRY1, MICAL1, FBXW7, FLNA, BMP7, DYNLT1, USP21, PAWR, ATP2A1, CDK5, VPS4A, PCGF2, PFN1, ARF4, PBX3, SOX2, SELP, DNMT1, CDK4, ATF3, RFX1, PDE11A, CD28, COL10A1, KCNE3, GNRH1, RGPD8, RAB1B, HSD17B2, SLC24A2, FGF10, IL10, RIGI, NCAPG, TXNRD1, DUSP23, PRELID1, H4C3, EXOSC7, IGFBP5, TSG101, WFDC2, ENO2, SERP1, ITGA2, KCNK4, VEGFA, VAMP2, DGAT1, DUSP10, DXO, NDE1, ELOB, SLC35E3, GJB4, WNT2, RAB11A, MIEF2, KIAA0753, PICALM, SAXO4, TBX5, APOA4, SPINT1, SRSF9, TLN1, FGF13, SMYD2, CCR10, CACNB4, PRAMEF12, TAB3, SLC5A6, RC3H2, JAK2, ATG4A, PTGS2, PRICKLE1, IL25, PRKAR2B, SLC17A7, HYAL2, GNS, SPRY2, RAB12, CPNE2, RHOG, STK4, SLC35B4, NLGN3, MIF, POLR2B, RAB21, KDM1A, PSMD4, TMEM161A, HNRNPK, FCN2, TFR2, AVPR2, MTOR, CCL5, IFNA2, OTUB1, OR4F16, DAXX, FPR2, RAB3GAP1, ADIPOQ, SF3A2, CCL7, CROT, DEGS1, IL21, SIX2, TMEM33, APC2, ALDH6A1, GLIS1, ELANE, TCN2, NEUROG3, TRIOBP, RPL10, ZNF492, GABRA3, MID1IP1, USF1, TTC17, CTSV, UBE2W, CHMP6, CACNA1A, PPP1CC, CAMK2D, NOD1, SIN3A, RPS4X, S100A6, WASHC2C, HOXA7, SIRT6, TNK2, CCND2, ACVR2B, RGS2, NCOA1, RDM1, SRRT, RBM38, GAPDHS, CSF3R, MYRIP, GPM6A, CCL2, CRTC3, ATP5PO, WDR33, KIF14, DYNC2LI1, DLG1, NDUFS6, KCNH7, PTEN, RAVER2, ATG5, CD101, PARD3, SERPING1, UROD, STAT1, COX15, SCIN, DAPK3, CREB3L2, CLVS1, PLA2G4F, BSG, IL31, BIK, MAPK1, RFC2, DCX, GTF2H3, NADK, PLA2G1B, TAF5, AP3B1, APC, CPA6, CNOT3, AKR1C1, SEMA4D, MRPL18, HCN4, CCND1, HMMR, BAMBI, NEUROD2, CYGB, CD55, PDE4A, CBX3, MAD2L1, OR4K14, MED24, SULF2, RND1, MAN2B2, EPB41L4B, CD40, GRAP2, PIK3C2G, MAGOH, MITD1, RPRD2, MORC3, SMC1A, TUBGCP2, STXBP5L, KATNA1, PITX2, UGGT1, SLC25A6, CPLX2, NOS2, MYO1D, VAV3, IFNA21, TUBAL3, PHACTR1, NAT10, MYO1C, KCNA2, SLC7A4, CREB1, SPX, CTSG, PRKCG, HSP90AA1, EIF2AK4, UPF1, RPL41, RASSF1, CSNK1E, PINK1, PTPN11, CDC42, CD36, ASPM, SFRP1, GRPEL1, SLITRK1, AMER1, DCBLD1, XCL1, POP7, ATP2A3, HSBP1, PHOX2B, SPO11, COA6, YDJC, PDGFD, F2RL3, CCR7, AGRN, NR2C2, EGLN3, PLCL2, LONP1, ADAMTS4, GCNT1, HDAC5, TBX21, NHERF1, SDHA, ADRB2, CTHRC1, NRXN1, IFT22, EDEM1, MYH6, CDK11A, INS, RBBP7, TRPM1, RPA1, STAM, ZFYVE16, GAB1, CEP135, MAX, F3, SNX1, TDRD12, H3C3, RCL1, CDK5R1, SOAT1, CYSLTR1, OR2V1, ANXA8, RAB34, BRD4, TMX3, H4C2, NECTIN3, TLR1, RBM19, RBX1, SHB, ACOT11, NT5DC1, GNB1, PAK1, CCDC22, CHTOP, RGP1, PRTFDC1, VDAC1, MCOLN1, USH1G, ENC1, ADAMTS13, GPC5, SGSH, MRC2, GABRD, TNIP1, PTPN1, TMED2, BRCA2, SLC29A4, NTRK3, UBE2D3, FYRD1, PSME1, DHX32, GLRX, RPS24, CD96, SPINK5, RPS4Y1, PZP, RPS14, ACTG1, LPA, ACTA1, TEX101, HNF1B, SMOC1, FFAR4, ROR2, OXT, EPHA2, CYP2A13, PACSIN3, TP53, PITPNM1, CEP63, EGFR, KLRC4-KLRK1, RPL24, CYP27B1, PCSK9, CENPH, FABP3, SEC24B, NFATC2, ADGRA2, RPS9, SLC39A3, SERPINA4, NCDN, NSF, PPP2CA, ACSM5, DBH, COA8, HLTF, MMP14, SRSF2, EXT2, QRFPR, ACVR1, COX7B, FSHB, UGT1A9, SLC25A25, TNIP2, NADK2, ERRFI1, TWIST1, RXFP4, TOP3A, HIPK2, TEK, CYP2W1, CISH, NKX3-1, THBS1, KIR3DL1, CHST10, CXCL3, BAIAP2, SLC7A11, SLC25A13, CCNB3, BBS1, CAT, ASZ1, AKAP8, ICA1, ABR, TRAFD1, RALB, DVL3, UBE2L6, WDR45, PSMA4, CASP5, WWP1, CDON, FIGLA, SLC28A3, AVPR1A, CLEC4C, ARHGEF6, ELOVL1, HDAC9, PHAX, BAG4, GRK4, CD1D, PLXNA3, FERMT1, KIAA0586, BOP1, NKAP, AP1S1, STK25, CSK, COPB1, INO80, RAD18, KCNAB2, CD63, ITGA10, RGN, TMEM67, ACTR3B, TNNI3
Column: pone.0200003.s006.txt--Unnamed_77

Paper: PMC6049916 (part 25 of 145)
